Gene lists read by software from the paper's tables and supplementary files (Rummagene). Names were converted to human gene symbols, whatever the organism studied; row order is not kept.

Genes (235): A2M, ACTB, ACTG1, ADAP2, ADGRG1, ADORA3, ALOX5AP, APOC1, APOE, ARID5A, ASAH1, B2M, B3GNT5, BCL6, BTG2, C1QA, C1QB, C1QC, C3, C3AR1, C5AR1, CACNA1A, CCL2, CCL3, CCL4, CCL4L2, CCL8, CCNL1, CD14, CD63, CD74, CD83, CD9, CDKN1A, CEBPB, CEBPD, CH25H, CITED2, CLEC5A, CPM, CPVL, CSRNP1, CST3, CTSB, CTSD, CX3CR1, CXCL8, CXCR4, CYTH3, DBI, DDIT4, DDX3X, DHRS7, DHRS9, DNAJB1, DNASE2, DUSP1, EDN1, EEF1A1, EEF1B2, EGR1, EGR2, EGR3, EIF4E, ELF1, ELL2, EVI2A, FAM53C, FCER1G, FGL2, FKBP5, FOLR2, FOS, FOSB, FSCN1, FTL, FZD1, GADD45B, GAL3ST4, GAPDH, GBP2, GIMAP1, GIMAP7, GLDN, GNA13, GNAI2, GPN3, GPNMB, GPR183, GPR34, GPX1, GSN, HAMP, HCLS1, HERPUD1, HLA-A, HLA-B, HLA-C, HLA-DPA1, HLA-DPB1, HLA-DQA1, HLA-DQB1, HLA-DRA, HLA-DRB1, HLA-DRB5, HSP90AA1, HSP90AB1, HSPA1A, HSPA1B, HSPA6, HSPA8, HSPB1, HSPH1, HTRA1, ID2, IER2, IER3, IER5, IFI44L, IFRD1, IL1A, IL1B, IL1RN, INTS6, IRAK2, ITM2C, IVNS1ABP, JUNB, KCNJ2, KDM6B, KLF10, KLF2, KLF6, LAPTM5, LCP1, LGALS9, LHFPL2, LILRA4, LIPA, LPL, LYVE1, MAF, MAFB, MARCHF1, MARCKS, MCL1, MIDN, MYO1E, NFKBIA, NFKBID, NFKBIZ, NR4A2, NR4A3, NRIP1, OLR1, OSM, OTUD1, P2RY12, PADI2, PDGFB, PDK4, PDPN, PER1, PLA2G7, PLAUR, PLK3, PPP1R15A, PPT1, PSAP, PTGER4, PTGS2, RAB1A, RASGEF1B, RGCC, RGS1, RGS16, RGS2, RHOB, RNASET2, RPL10A, RPL14, RPL15, RPL19, RPL23, RPL23A, RPL27A, RPL28, RPL29, RPL30, RPL31, RPL7, RPL7A, RPLP1, RPLP2, RPS12, RPS17, RPS19, RPS27, RPS3A, S100A11, SEC14L1, SELPLG, SERPINE1, SGK1, SIGLEC8, SKIL, SLC11A1, SLC1A3, SLC25A37, SLC44A2, SPP1, SPRY1, SPRY2, SRGN, SUCNR1, SVOP, TASL, TGFBR1, TIPE3, TMEM119, TMIGD3, TMSB4X, TNF, TNFSF18, TPT1, TREM2, TRIB1, TSC22D2, TSC22D3, VSIG4, WIPF3, XIRP1, YWHAH, ZFP36, ZFP36L2
Column: pnas.2123476119.sd03.xlsx-Dataset_3A-Differentially_expressed_genes_of_MGLs_microglia_in_organoids_vs_previously_defined_clusters_of_primary_human_microglia_Sankowski_et_al

Genes (351): ABCA1, ABCG1, ABHD12, ACP5, ACSL3, ADA, ADA2, ADD3, ADI1, ADORA3, AHCY, AKR1B1, ALDH2, ANAPC16, ANOS1, ANTXR1, AP2M1, APLP2, APOE, ARL5A, ARL6IP1, ARLN, ASAH1, ASCL2, ATF6, ATOX1, ATP2B1, ATP5MJ, ATP6AP1, ATP6V0D1, ATP6V0E1, ATP6V1F, ATRAID, B2M, BARX1, BLOC1S1, BNIP3L, BRI3, BRK1, C14orf119, C1QA, C1QB, C1QC, C3, C3AR1, C5AR1, C5AR2, CABLES1, CADM1, CAMK1D, CARD16, CCNG1, CCR1, CD163, CD1D, CD36, CD59, CD63, CD81, CDC50A, CDKN1C, CFD, CHI3L1, CLEC7A, CLTC, CMKLR1, COPS9, COX14, COX4I1, COX5B, COX7C, CPVL, CREG1, CRYBA4, CRYBB1, CSF1R, CTSA, CTSB, CTSC, CTSD, CTSL, CTSS, CX3CR1, CXCL1, CXCL12, CYBA, CYP1B1, CYP46A1, CYRIA, DENND11, DHRS3, DICER1, DNAJC4, DNASE2, DPEP2, DSC2, EIF2AK2, EIF4EBP2, ELOVL5, EMC3, ENG, ENHO, EPAS1, EPHX1, EPN1, ERGIC3, ERP29, EVI2A, EVI2B, FAM20C, FAM89A, FCGR2A, FCGR3A, FCGRT, FCHO2, FTH1, FTL, FUCA1, FYB1, GABARAP, GAL3ST4, GALC, GALNT10, GCHFR, GCNT1, GDE1, GIMAP8, GLB1, GLIPR1, GLMP, GLRX, GLUL, GM2A, GNS, GPNMB, GPR137B, GPX3, GRN, GSTP1, HAVCR2, HBD, HDLBP, HEXA, HEXB, HIGD2A, HIPK2, HLA-A, HLA-B, HLA-C, HMOX1, ID1, ID2, ID3, IFI44L, IFI6, IGF2R, IQGAP2, ISCU, ITGAV, ITM2B, JAG1, JTB, KCNE3, KCTD12, KPNB1, KRCC1, LACC1, LAMP1, LAMP2, LAMTOR1, LAMTOR4, LAPTM4A, LEPROT, LGMN, LMAN2, LMBRD1, LRPAP1, LRRC4, LTAP1, LY96, LYPD1, LYZ, MAFB, MAN2A1, MARCHF1, MARCKS, MARCO, MFSD1, MGAT4A, MIEN1, MMD, MMP2, MS4A4A, MS4A6A, MS4A7, MT-CO2, MT-ND3, MT-ND4, NAA38, NCEH1, NCOA4, NCSTN, NDUFA2, NENF, NICOL1, NINJ1, NINJ2, NPC1, NPC2, NPEPPS, NRIP1, NTAN1, NUBP1, NUP214, NUPR1, OAZ1, OLFML2B, OLFML3, ORAI3, OSTM1, OTOA, PABPC1, PALLD, PCBD1, PCBP2, PCYOX1, PDK4, PECAM1, PFDN5, PIGP, PIGT, PILRA, PIM1, PKD2L1, PLBD1, PLD3, PLD4, PLOD2, PLTP, PLXDC2, PLXNC1, POLD4, POLR2J, PRR15, PRXL2A, PSAP, PTRHD1, QPRT, RAB32, RAB42, RAB5IF, RARRES2, RASSF2, RDX, RNASE6, RNASET2, RNF13, RNF130, RNF149, RNF7, RPL12, RPL36AL, RPN2, RPS27L, RTCB, S100A8, SAT1, SCD, SDC2, SDC3, SDCBP, SDF2, SECISBP2L, SEL1L, SELENOP, SERINC1, SERINC3, SERP1, SGPL1, SIVA1, SLC17A5, SLC22A23, SLC2A5, SLC30A1, SLC31A1, SLC35F6, SLC36A1, SLC3A2, SLC40A1, SLC44A1, SLC7A2, SLC7A7, SLC7A8, SLCO2B1, SMIM14, SMIM19, SMIM26, SNX18, SNX27, SORL1, SPATS2L, SPCS1, SPINT2, SSR4, ST14, STAT1, STOM, SUMO2, SURF4, SVBP, SYK, SYS1, TBXAS1, TFPT, TIMD4, TIMP2, TLR8, TM6SF1, TMBIM4, TMBIM6, TMEM123, TMEM14C, TMEM176A, TMEM176B, TMEM179B, TMEM219, TMEM258, TMEM37, TMEM51, TMEM59, TMEM60, TMSB4X, TNFRSF1A, TNFSF10, TOMM7, TPP1, TRAPPC2L, TTYH3, TYROBP, UBB, UFC1, UQCR10, UQCRB, USP9X, VAMP8, WNT5A, YPEL3, YWHAB, ZBED11, ZDHHC12, ZDHHC4
Column: pnas.2123476119.sd05.xlsx-Dataset_5A-Marker_genes_of_MGL_subclusters_C0

Genes (979): AAAS, AAMDC, ABCB7, ABCC5, ABCC6, ABCD1, ABCD3, ABHD5, ACAA1, ACADVL, ACBD6, ACIN1, ACOT13, ACOT9, ACTR3, ADAM28, ADAMTSL4, ADAP2, ADCK5, ADH5, ADM, ADRB2, AFF1, AGO3, AHCYL1, AHI1, AKAP11, AKAP17A, AKAP8L, AKAP9, AKNA, AKT1S1, AKT2, ALG13, AMD1, AMDHD2, AMPD2, AMPD3, ANAPC5, ANKRA2, ANKRD11, ANKRD12, ANKRD13A, ANKRD13D, ANKRD17, ANKRD40, ANKRD44, ANXA1, ANXA5, AP1B1, APBB3, ARFGEF1, ARGLU1, ARHGAP21, ARHGAP26, ARHGEF40, ARHGEF7, ARID1B, ARID5A, ARID5B, ARL14EP, ARL17A, ARL3, ARMC8, ARRB2, ARRDC1, ARRDC3, ARSG, ASCC3, ASPSCR1, ASXL1, ATAD2B, ATG10, ATG16L2, ATM, ATOSA, ATP11C, ATP5F1C, ATP8B4, ATP9B, ATXN2L, AVL9, B9D2, BAG5, BAZ2B, BCAS2, BDP1, BHLHE40, BIN3, BIRC6, BMF, BMP2K, BOD1L1, BRD1, BRD10, BRD8, BRWD1, BTAF1, C11orf58, C19orf25, C19orf81, C6orf62, C8orf76, CACUL1, CALCOCO1, CALCOCO2, CAPRIN2, CARD8, CARF, CARHSP1, CASP4, CASP7, CASP8, CCDC14, CCDC25, CCDC59, CCDC66, CCDC82, CCDC90B, CCDC93, CCNC, CCNL1, CCNL2, CCNT2, CCS, CCT5, CDC26, CDC37, CDC40, CDC42SE1, CDK12, CDK13, CDK5RAP2, CDK5RAP3, CDKN1C, CDS2, CEBPB, CEMIP2, CENPC, CEP164, CEP170, CEP95, CEPT1, CES4A, CETN3, CFAP298, CFAP97, CHD2, CHD7, CHD9, CHKA, CHMP2A, CHMP4A, CLASRP, CLK3, CLOCK, CMC2, CNDP2, CNN2, CNOT2, CNP, CNTLN, COA4, COPA, COPB2, COPS3, COPS5, COPS6, COQ10B, COQ7, COXFA4L3, CPSF6, CREBZF, CRYBA2, CSAD, CSGALNACT2, CSNK1D, CSNK2A1, CTDSPL2, CTTNBP2, CTTNBP2NL, CUL5, CWF19L2, CXXC1, CYB5D2, CYP20A1, CYREN, D2HGDH, DALRD3, DAPK1, DBNL, DBP, DCAF5, DDB2, DDHD1, DDIT4, DDX17, DDX18, DDX20, DDX24, DDX39B, DDX3X, DDX42, DDX46, DDX52, DDX6, DENND1A, DENND3, DENR, DERA, DGLUCY, DHDDS, DHX30, DHX36, DHX38, DIP2A, DISC1, DLG1, DMTF1, DMXL2, DNAJA1, DNAJB1, DNAJB14, DNAJC24, DNM2, DNMT3A, DOP1B, DPP9, DPYD, DVL3, DYNC1LI1, DYNC1LI2, DYNC2I1, DYRK1A, DZIP3, EAPP, ECHDC1, ECHDC2, EHD1, EIF2B4, EIF2S2, EIF3M, EIF4A2, EIF4A3, EIF4G2, ELF2, ELK4, ELL2, ELMO1, ELMOD3, ELP2, EMC2, EML4, ENOSF1, ENTPD1, ENTR1, ENY2, EPM2AIP1, EPS8, EPSTI1, ERBIN, ERCC1, ERCC6L2, ERICH1, ERN1, ERO1B, ESCO1, ETNK1, EVL, EWSR1, EXOC3, EXOC4, EXOC5, EXOSC3, EXOSC8, EXOSC9, FAHD2A, FAM111A, FAM133B, FAM20A, FAM32A, FAM43A, FARP1, FBXL20, FBXO22, FBXW2, FBXW5, FDPS, FDXR, FEM1C, FERRY3, FGD2, FGFR1OP2, FKBP15, FKBP1A, FLAD1, FMNL2, FMNL3, FMR1, FNBP4, FNDC3A, FNIP1, FRA10AC1, FSAF1, FSCN1, FTO, FUBP3, FUS, FXR1, GABARAPL1, GABARAPL2, GABRE, GADD45B, GAK, GALE, GATD1, GCC2, GGA1, GIMAP1, GLS, GOLGA4, GOLM2, GON4L, GORASP1, GOSR2, GPATCH2, GPATCH2L, GPBP1, GPCPD1, GPRIN3, GPS2, GRK2, H1-0, H1-2, H1-4, H2AC6, H4C3, HAGH, HAPSTR1, HAUS1, HDAC3, HEATR5B, HECTD4, HERC1, HERC2, HERC4, HES1, HEXIM1, HMBOX1, HMG20A, HMG20B, HMGB1, HMGN1, HMGXB3, HNRNPA0, HNRNPA2B1, HNRNPA3, HNRNPAB, HNRNPH1, HNRNPL, HNRNPUL1, HOOK2, HP1BP3, HPS1, HPS3, HPS4, HSPA1B, HSPA9, HTT, ICE2, IDI1, IER3, IER5L, IFI30, IFIH1, IFIT1, IFNGR2, IFT25, IFT43, IFT88, IKZF1, IMPDH2, ING1, INPP4A, INPPL1, INTS6, IP6K1, IRAK3, IRF1, IRF3, IRF7, IRF8, IST1, ISYNA1, ITFG2, ITSN2, IVD, IVNS1ABP, JAK1, JMJD1C, JUN, JUND, KANSL1, KANSL3, KCNC3, KDM5D, KIN, KLF4, KLHL24, KLHL36, KMT2B, KMT2C, KMT2E, KNOP1, KPNA2, KRT18, LACC1, LARP7, LATS1, LCORL, LDHA, LENG8, LIMD2, LINS1, LLPH, LMNB2, LMO4, LONP2, LPAR6, LPIN2, LRBA, LRPPRC, LTBR, LUC7L, LUC7L3, LYRM2, LYST, MACF1, MADD, MAFG, MAGED2, MALT1, MAML2, MANBA, MAP1LC3B, MAP3K11, MAP3K12, MAP4K4, MARCHF7, MARF1, MARK3, MAVS, MBD3, MBD5, MBTPS1, MCM3AP, MCMBP, MCPH1, MDH1, MDM2, MDM4, MED10, MED14, MED23, MED29, MEF2A, MEF2C, MEPCE, MERTK, METTL14, METTL4, METTL8, MGRN1, MIS18BP1, MKNK1, MLH3, MON2, MPHOSPH8, MROH1, MRPL20, MRPL50, MRPS5, MRRF, MSH3, MSI2, MSL1, MT-ND5, MTA1, MTR, MTSS1, MYL9, MYO1F, MYO9B, MYOF, MYSM1, MZF1, N4BP2L2, NABP1, NADSYN1, NAIP, NAP1L4, NAPRT, NARF, NARS1, NASP, NBPF1, NBPF12, NCBP2, NCBP3, NCF1, NCOR1, NDN, NDUFAF6, NDUFB3, NF1, NFAT5, NFATC1, NFATC2IP, NFE2L2, NFKBIZ, NGLY1, NHLRC3, NIPSNAP2, NISCH, NKTR, NLN, NMRK1, NOAZFP, NOL11, NOL8, NPAT, NPHP3, NPLOC4, NPRL2, NQO2, NR2F6, NRDC, NRP2, NSD3, NSRP1, NT5C, NT5C2, NUAK1, NUCLEOLIN, NUDT5, NUFIP2, NUMA1, NUP107, ODF2L, OFD1, OGA, OGT, ONECUT2, ORMDL1, OSBPL11, OSGIN2, P2RY11, PABPC4, PAFAH2, PAK1, PAPOLA, PAQR3, PARP14, PARP4, PAXBP1, PAXX, PCM1, PCMTD1, PCNX4, PDAP1, PDCD6, PDCD7, PDLIM7, PGP, PHAF1, PHC1, PHC3, PHF14, PHF3, PHKB, PHYKPL, PIAS2, PIEZO1, PIK3C3, PIK3CG, PIK3R3, PIP4K2A, PIP5K1C, PITHD1, PKN2, PLAA, PLCB2, PLCG2, PLEKHG5, PLXNA3, PLXNB2, PMPCB, PMVK, PNISR, PNKP, PNN, POGZ, POLE3, POLK, POLR2B, POLR2H, PPID, PPIL4, PPIP5K2, PPM1F, PPME1, PPP1R10, PPP1R15A, PPP1R3E, PPP4R1, PPP4R2, PPP6R1, PPP6R2, PPWD1, PRAM1, PRDM2, PRDX3, PRELID3B, PREX1, PRKAA1, PRKCA, PRKD3, PRMT2, PRMT9, PRP4K, PRPF31, PRPF38B, PRPF4, PSMA7, PSMD14, PSMD4, PSME2, PSME4, PTAR1, PTCD3, PTGES3, PTGR1, PTPN18, PTPN2, PTPRG, PURA, PUS10, PYCR2, QTRT2, R3HCC1L, RAB2A, RAB5A, RAB8B, RABGGTB, RABIF, RABL6, RAD21, RAD9A, RAE1, RALGAPA1, RALGPS2, RAP2B, RASSF4, RBBP6, RBBP7, RBM12B, RBM17, RBM23, RBM25, RBM26, RBM28, RBM33, RBM39, RBM4, RBM41, RBM5, RBM6, RBM7, RBMX, RBP1, RC3H1, RCBTB2, RCC2, RCN3, RCOR3, RENBP, RERE, RESF1, REV1, REXO2, RFFL, RGL2, RGS2, RHBDF2, RICTOR, RIT1, RNASEK, RNF135, RNF141, RNF169, RNF19A, RNF213, RNMT, RNPC3, ROCK1, RP9, RPAIN, RPAP2, RPP38, RREB1, RSBN1, RSBN1L, RSRP1, RTF1, RUFY2, RUNX1, RYR1, S100PBP, SAFB2, SAMSN1, SAT1, SBF2, SBNO2, SCAF11, SCO1, SDCCAG8, SEC62, SECISBP2, SEPTIN7, SETD2, SF1, SF3B1, SFPQ, SGTA, SH2B1, SH3BP2, SH3GLB2, SHFL, SHPRH, SIRT1, SKIL, SLAIN2, SLC12A9, SLC18B1, SLC25A13, SLC25A19, SLC25A36, SLC25A4, SLC38A2, SLC38A6, SLC45A4, SLC4A7, SLC5A3, SLC7A8, SLC8A1, SLC8B1, SLF2, SLFN5, SLTM, SMAD2, SMCHD1, SMG1, SMG6, SMURF2, SMYD4, SND1, SNRNP70, SNRPB2, SNX13, SNX3, SNX6, SOCS3, SOD1, SON, SOX4, SP100, SP140L, SP3, SPAG9, SPECC1, SPG7, SPHK2, SPTAN1, SRA1, SREBF1, SREK1, SREK1IP1, SRGAP2, SRGAP3, SRP54, SRP68, SRP9, SRRM1, SRRM2, SRRT, SRSF1, SRSF11, SRSF2, SRSF3, SRSF5, SRSF6, SRSF7, SSB, SSBP1, SSBP2, SSBP4, STAT2, STK11, STK3, STK4, STMN1, STRADA, STRN3, STX2, STX7, STXBP5, SUGP2, SUGT1, SUPT20H, SYCE1L, SYNRG, TAB3, TAF1D, TAF2, TAOK3, TASOR, TBC1D12, TBC1D17, TBC1D4, TBKBP1, TBL1XR1, TBP, TBX3, TCAIM, TCEAL9, TCF20, TCF25, TCIRG1, TDG, TENT2, TERF2IP, TET2, TFCP2, TFEC, TFG, TGIF1, TGS1, THOC1, TIA1, TK2, TLE3, TLE4, TMC8, TMCO6, TMEM259, TMEM260, TNFAIP2, TNK2, TNPO1, TNRC18, TNRC6A, TOGARAM1, TOPBP1, TP53INP1, TPD52L2, TPP2, TRA2A, TRA2B, TRABD, TRAFD1, TRAK1, TRAPPC14, TRAPPC4, TRIM38, TRIM44, TRIM8, TRPM7, TRPS1, TSC22D1, TSLIG2, TSR2, TSSC4, TTC14, TTC21B, TTF2, TTPAL, TUBA1B, TUBB4B, TUT4, TYMP, U2SURP, UAP1L1, UBA6, UBAP2, UBE2D2, UBE2G1, UBE2G2, UBE2H, UBE2N, UBE2Z, UBE3B, UBR5, UGP2, UHMK1, UPF2, UPF3A, USP15, USP33, USP34, USP8, USP9Y, UTP6, UVSSA, VAPA, VDAC1, VIRMA, VMP1, VPS13B, VPS13C, VPS26A, VPS26C, VPS29, VPS33A, VPS36, VPS45, VPS52, VPS8, WASHC1, WDFY1, WDR20, WDR48, WDR55, WDTC1, WNT5A, WSB1, XRN2, YJU2B, YME1L1, YTHDC2, ZBTB1, ZBTB4, ZC3H15, ZDHHC21, ZEB2, ZFAND3, ZFAND6, ZFC3H1, ZMIZ2, ZMYM2, ZMYM4, ZNF117, ZNF12, ZNF160, ZNF207, ZNF26, ZNF267, ZNF280D, ZNF292, ZNF326, ZNF33B, ZNF384, ZNF431, ZNF451, ZNF518A, ZNF580, ZNF587, ZNF623, ZNF655, ZNF708, ZNF75A, ZNF785, ZNF804A, ZNF827, ZNF83, ZNF84, ZNF91, ZRANB2, ZSCAN30, ZSWIM8
Column: pnas.2123476119.sd05.xlsx-Dataset_5B-Marker_genes_of_MGL_subclusters_C1

Genes (806): A1BG, AAK1, ABCE1, ACAT2, ACSL4, ACTB, ACTG1, ACTN1, ACTR1B, ADGRE5, ADISSP, AFDN, AFF3, AGPAT2, AGR2, AGTRAP, AHNAK, AIG1, AIMP1, ALOX5AP, ANKRD9, ANP32A, ANP32B, ANP32E, ANXA2, ANXA6, APEX1, APH1A, APMAP, ARF1, ARF5, ARHGAP26, ARHGAP30, ARHGAP4, ARHGAP45, ARHGAP6, ARHGDIA, ARL4A, ARL4C, ARL5B, ARPC2, ARPC4, ASMTL, ASPH, ASXL1, ATF3, ATF4, ATF7IP, ATG2A, ATP1B1, ATP2A3, ATP5F1D, ATP5ME, ATP5PD, AVPI1, B3GNT5, B4GALT1, BAIAP2, BATF3, BCAT1, BCL2A1, BDP1, BHLHE40, BID, BIN1, BRD2, BST2, BTG1, BUD23, BZW1, BZW2, C12orf75, C1QBP, C1orf54, CALM1, CALM2, CALR, CAMK1, CAP1, CARD9, CCDC107, CCDC170, CCDC50, CCDC85B, CCL2, CCL3, CCL3L1, CCL4, CCL4L2, CCNB1IP1, CCND1, CCND2, CCND3, CCNL1, CCT2, CCT4, CCT5, CCT6A, CCT8, CD151, CD1C, CD1E, CD207, CD276, CD28, CD33, CD4, CD40, CD47, CD48, CD52, CD70, CD83, CD86, CD99, CDC34, CDC37, CDC42EP2, CDC42SE1, CDK6, CDKN2A, CDV3, CEBPA, CFL1, CHCHD10, CHD1, CHMP4B, CIRBP, CISD3, CKS2, CLDN7, CLEC10A, CLEC5A, CLIC1, CLINT1, CLIP2, CLK1, CNBP, CNPY3, COL1A1, COL3A1, COL6A2, COLEC12, CORO1A, CPNE1, CSF2RA, CSK, CSNK2B, CSRNP1, CST3, CTNNAL1, CTSH, CTSZ, CXCL8, CYBB, CYCS, CYSLTR1, CYTH4, DAAM1, DCN, DCPH1, DCTPP1, DDAH2, DDIT3, DDX21, DDX24, DDX27, DDX3X, DDX3Y, DDX5, DEK, DHCR7, DHRS7, DIAPH1, DIAPH2, DLK1, DNAJA1, DNAJB1, DNTTIP2, DOCK10, DOK2, DPYSL2, DRAP1, DUSP2, DUSP4, DUSP6, DYNC1I2, EBI3, EBP, ECHS1, EEF1B2, EFHD2, EGFL7, EGR1, EGR3, EHD4, EIF1, EIF1AX, EIF3A, EIF3J, EIF4A2, EIF4EBP1, EIF4H, EIF5A, EIF5B, ELF1, EMB, EMILIN2, EML4, EMP3, ENO1, ENSA, EPRS1, EPS8, ETF1, ETHE1, ETS2, ETV3, ETV5, EVL, EZR, F13A1, FADS1, FADS2, FAM110A, FAM133B, FAM53C, FBL, FCER1A, FCER1G, FCGBP, FCGR1A, FDFT1, FERMT3, FES, FFAR2, FGL2, FGR, FKBP1A, FKBP4, FLNA, FNBP1, FNBP4, FOLR2, FOS, FOSB, FOSL2, FRMD4B, FSCN1, FUS, FXYD5, G0S2, GADD45B, GADD45GIP1, GALK1, GAS6, GATM, GDI2, GIPC1, GLO1, GMFG, GNA15, GNAI1, GNAI2, GNB2, GNG5, GNL3, GPAT3, GPBAR1, GPR183, GPR84, GPRC5C, GRB2, GRINA, GRK6, GSN, GTF2B, GTF2F1, GYPC, H1-10, H2AX, H3-3B, HACD4, HAGHL, HBEGF, HCK, HCST, HDGF, HEBP2, HERPUD1, HES1, HES4, HHEX, HIP1, HLA-DQA1, HLA-DQA2, HLA-E, HMGA2, HMGB2, HMGCS1, HMGN2, HNRNPA1, HNRNPA2B1, HNRNPA3, HNRNPAB, HNRNPC, HNRNPD, HNRNPDL, HNRNPH3, HNRNPM, HPCAL1, HPGDS, HRH1, HSP90AA1, HSP90AB1, HSPA1A, HSPA1B, HSPB1, HSPD1, HVCN1, IARS2, ICA1, ICAM1, ICAM3, IDI1, IER2, IER3, IFI27L2, IFITM2, IFITM3, IFNGR1, IGFBP4, IGFBP5, IGSF6, IKBIP, IL10RA, IL1B, IL27RA, IL6ST, IMPDH2, INSIG1, IPCEF1, ITGA4, ITGAL, ITGAM, ITGB1BP1, ITGB2, ITGB7, ITM2C, JAML, JUN, JUNB, JUND, KBTBD8, KCNK6, KCNQ1, KDELR2, KDM5B, KDM6B, KHDRBS1, KIAA0930, KIF2A, KLF10, KLF2, KLF4, KLF6, LARS1, LBH, LBR, LCP1, LCP2, LDLR, LGALS1, LILRA5, LILRB2, LILRB5, LMAN1, LMNA, LMO2, LPCAT2, LRP1, LRRFIP1, LSM4, LST1, LTB, LTC4S, LUM, LY86, LYRM4, LYVE1, MACROH2A1, MAD2L2, MAFF, MALT1, MAP1LC3B, MAP3K8, MAP4, MAPKAPK3, MARCKSL1, MARK2, MBOAT7, MBP, MCL1, MCRIP1, MCUR1, MDH2, MDK, MEF2A, MEF2C, METRN, METRNL, METTL26, MGP, MGST3, MICOS13, MIDN, MIF, MKNK1, MKNK2, MMP9, MORF4L1, MPEG1, MRC1, MRPL12, MRPL14, MRPL4, MRPL52, MRPS34, MSN, MT-CO1, MT-ND2, MT-ND4L, MT-ND5, MT1X, MTDH, MTHFD2, MVD, MYADM, MYDGF, MYL6, MYO1G, MZT2A, NAA10, NAMPT, NAP1L4, NAPRT, NCF2, NCF4, NCKAP5, NDUFA3, NDUFAF2, NECTIN2, NFE2L2, NFIL3, NFKBID, NHP2, NIBAN1, NLRP3, NME1, NME3, NOL7, NOP56, NOP58, NPDC1, NPM1, NR4A1, NR4A2, NR4A3, NRP1, NSA2, NT5C, NUCB1, NUCLEOLIN, OGFRL1, ORMDL2, OTULINL, P2RY13, P2RY6, P4HA1, P4HB, PA2G4, PAK1, PAK2, PARM1, PARVB, PCDH12, PCM1, PDCD5, PDE4B, PDIA3, PDLIM2, PER1, PFN1, PGK1, PHB1, PHF20, PHLDA2, PIM3, PLAUR, PLEK, PLEK2, PLEKHO1, PLK2, PLOD3, PLP2, PMAIP1, PNN, PNP, PNRC1, POLR2L, POLR3D, POSTN, PPDPF, PPIA, PPIF, PPM1N, PPP1R10, PPP1R14B, PPP1R15A, PPP4R3A, PRDM1, PRELID1, PRKCA, PRKCSH, PRKDC, PRMT1, PRMT2IP, PSMA7, PSMC4, PTAFR, PTGS2, PTMA, PTMS, PTN, PTPN12, PTPN6, PTPRC, PTPRE, PUM3, PXDC1, PYCARD, PYGL, RAB20, RAB3IL1, RAB7B, RAC2, RACK1, RAD23A, RALY, RAMP1, RAN, RANBP1, RAP1GDS1, RASA2, RASGEF1B, RASSF1, RBM25, RBM33, RBM38, RBM39, RBPJ, RCOR1, REEP5, REL, RETN, REV3L, RFC2, RFLNB, RGCC, RGS1, RGS10, RGS2, RHOA, RHOC, RILPL2, RLF, RND3, RNF168, RNMT, RPL10, RPL10A, RPL13, RPL13A, RPL14, RPL15, RPL18, RPL18A, RPL21, RPL22, RPL22L1, RPL23, RPL23A, RPL24, RPL27, RPL27A, RPL28, RPL29, RPL3, RPL30, RPL31, RPL32, RPL34, RPL35, RPL35A, RPL36, RPL36A, RPL37, RPL37A, RPL38, RPL39, RPL4, RPL41, RPL5, RPL6, RPL7, RPL7A, RPL8, RPL9, RPLP0, RPLP2, RPS11, RPS14, RPS15, RPS15A, RPS16, RPS17, RPS18, RPS2, RPS20, RPS21, RPS24, RPS25, RPS26, RPS27, RPS28, RPS29, RPS3, RPS3A, RPS5, RPS6, RPS7, RPS8, RPS9, RPSA, RRBP1, RSL1D1, RSL24D1, RSRC2, RTN4, RUVBL1, S100A10, S100A9, SCNM1, SEC13, SELENOK, SEMA6B, SEPTIN11, SERBP1, SERPINB6, SERPINB9, SERTAD1, SET, SFMBT2, SFPQ, SFXN3, SH2B3, SH3BGRL3, SHTN1, SLAMF8, SLC16A6, SLC1A5, SLC25A37, SLC39A1, SLC39A10, SLC43A3, SLC9A9, SLFN11, SMAP2, SNAI1, SNRPA, SNRPB, SNRPD2, SNU13, SNW1, SNX10, SNX17, SON, SPARC, SPTLC2, SPTY2D1, SQLE, SRGN, SRM, SRRM1, SRRM2, SRSF2, SRSF3, SRSF5, SRSF6, SRSF7, SSR3, ST3GAL1, ST3GAL5, STAG2, STK17A, STK17B, STMN1, STX11, SUPT16H, SUSD3, SYAP1, SYNCRIP, SYTL3, TAF1D, TAMALIN, TARS1, TBCB, TCEAL4, TCERG1, TESC, TFRC, TGFB1, TGFBI, TGOLN2, THBD, TIPARP, TIPE2, TLE5, TLN1, TLR2, TM9SF4, TMED9, TMEM205, TMEM256, TMEM70, TMPO, TMSB10, TNF, TNFRSF10D, TNFRSF13C, TNFRSF1B, TNFRSF25, TOMM40, TOMM5, TOP2A, TPD52, TPI1, TPM3, TPM4, TRA2B, TREM1, TRIB1, TSC22D3, TSEN34, TSPAN15, TSPAN4, TSPO, TSTD1, TTC3, TTR, TUBA1A, TUBA1B, TUBA1C, TUBB2B, TUBB4B, TUFM, TWF2, TXN, U2SURP, UBALD2, UBC, UBE2G2, UBE2S, UNC119, UQCC5, URI1, USP10, USP36, UVRAG, VARS1, VASP, VCAN, VCL, VDAC1, VEGFA, VSIG4, VSIR, WASF2, WDR43, WDR70, WSB1, XBP1, XPO1, YBX1, YBX3, YPEL5, YWHAE, YWHAZ, ZBTB1, ZC3H15, ZC3H8, ZFP36, ZMIZ1, ZNF331, ZNF703, ZYX
Column: pnas.2123476119.sd05.xlsx-Dataset_5C-Marker_genes_of_MGL_subclusters_C2

Genes (330): A2M, ABHD17A, ACAA2, ACADVL, ACSL4, ACTB, ADAM17, ADAM28, ADAMDEC1, ADARB1, ADGRE2, AGPAT5, AKAP13, ALAS1, ALCAM, ALDH1A2, ALOX5AP, ANXA5, APOC1, APOE, ARHGAP30, ARHGDIA, ARID3A, ARID5B, ARPC2, ASAP1, ATF3, ATF5, ATP13A3, ATP1A1, ATP1B1, ATP1B3, ATP5MC3, ATP6AP2, ATP6V0B, BBLN, BCL6, BHLHE41, BID, BMPR2, BTG1, BTG2, CALM1, CALM2, CALR, CALU, CCDC107, CCL3, CCND1, CD164, CD276, CD52, CD53, CD63, CD74, CD83, CD84, CD9, CD99, CEBPA, CFL1, CHCHD10, CHSY1, CKS2, CMTM3, COPRS, COXFA4L3, CSF2RA, CSTB, CTNNB1, CTSB, CUL9, CXCL16, CYBA, CYCS, CYFIP1, CYTL1, DAD1, DBI, DNPH1, DOCK10, DOCK8, DOK1, DOP1B, DUSP2, DUSP3, DUSP7, DYNLT5, EDN1, EFR3A, EGR2, EGR3, EIF4E, EIF4G2, ELOC, EML4, ENO1, ENTPD1, EVL, FABP3, FABP5, FAM107B, FCER1G, FCMR, FERMT3, FHOD1, FLNA, FNIP2, FUOM, GABARAPL1, GAPDH, GASK1B, GK, GLA, GMFG, GNA12, GNA13, GNB4, GNG5, GOLIM4, GOLPH3, GPRIN3, GSN, GSTO1, GUSB, GYPC, H3-3A, HAPLN4, HCST, HDAC9, HIVEP3, HLA-DMA, HLA-DPA1, HLA-DPB1, HLA-DRA, HLA-DRB1, HM13, HMGA1, HNRNPA3, HS3ST1, HTRA1, ICAM1, IER5L, IFI6, IGSF6, IKZF1, IL17RA, IL21R, IL3RA, IL4I1, IL7R, IRAK1, ISG15, ITGAX, ITGB1, ITGB2, JUND, KCNJ2, L1TD1, LAGE3, LASP1, LCP1, LCP2, LDHA, LGALS1, LGALS3, LGALS9, LHFPL2, LIMD2, LIMK1, LIMS1, LIPA, LITAF, LPL, LY6E, LY86, MACROH2A1, MAP1S, MATK, MBD2, MEF2A, MEF2C, MELTF, MESD, METAP1, METRNL, MFSD12, MGST3, MIDN, MMP2, MPC1, MPDZ, MRAS, MSR1, MYL12A, MYO1E, NAA20, NAP1L1, NDUFB2, NEK6, NFIC, NFKB1, NIBAN1, NME1, NPW, NTMT1, NUDT14, OGFRL1, OLFM2, OLR1, ORAI2, ORMDL2, P2RX4, PBDC1, PDGFA, PDPN, PDXK, PEA15, PFDN2, PFN1, PHLDA1, PIK3AP1, PKM, PLA2G7, PLAUR, PLEC, PLEKHO1, PLIN2, PLK3, PMEPA1, PNP, POMP, POU2F2, PPM1M, PPP1R14B, PRDX1, PSMA7, PSMD8, PTCRA, PTPN6, PTPN7, PTPRE, PTPRG, RAB13, RAB31, RAB7B, RAC2, RAMP1, RAPGEF1, RASA1, RASAL2, RASGRP3, REL, RFLNB, RGCC, RGS16, RHOC, RIN2, RPL10A, RTN4, S100A1, S100A11, S100A13, SCIN, SCPEP1, SERBP1, SERF2, SERPINF1, SERPINI1, SFPQ, SGK1, SH3BGRL3, SH3TC1, SIGLEC9, SIRPA, SLC15A3, SLC16A3, SLC1A3, SLC29A1, SLC39A1, SLC7A5, SLX9, SNRPB, SNX9, SOCS6, SPHK1, SPI1, SPP1, SPRED1, SRGN, ST6GAL1, STIP1, STK38L, STX4, SUCNR1, SYNGR1, TAL1, TBL2, TCF4, TGFB1, TGFBR1, TIMP1, TIMP3, TIPE3, TLN1, TM2D2, TMEM121B, TNFRSF12A, TNFSF13B, TNS3, TP53I11, TPM3, TPM4, TREM2, TWF2, TXN, TXNDC17, TYMP, UBASH3B, UBE2J1, UCP2, UGCG, UPP1, VASH1, VASP, VAV1, VDAC1, YBX1, YWHAZ, ZYX
Column: pnas.2123476119.sd05.xlsx-Dataset_5D-Marker_genes_of_MGL_subclusters_C3

Paper: PMC9618131 (part 1 of 4)
